Paper: PMC12045973
Gene lists read by software from the paper's tables and supplementary files (Rummagene). Names were converted to human gene symbols, whatever the organism studied; row order is not kept.

Column: 42003_2025_8130_MOESM3_ESM.xlsx-MS_for_biotinyl_mannose_pulldow-GeneName
Genes (38): H1-2 ACTR3 ILF3 HNRNPL DDX3X ATP5F1B USP17L17 HNRNPK H1-5 HSP90AB1 ACTB VIM LDHA GFAP YBX1 HNRNPC PKM H2BC21 UTP4 CHTOP HNRNPU DCD HRNR ARPC2 HSPA5 CP XRCC5 PABPC1 ACTN4 HSP90AA1 LRRC9 HTN3 FLG2 DDX5 RBMX ATP5F1A FLG TPM3

Column: 42003_2025_8130_MOESM5_ESM.xlsx-MS_for_lactylation-GeneName
Genes (295): PSMB4 RSL1D1 TIMM44 HNRNPA2B1 IQGAP1 HYOU1 SNRNP200 ALDOA PDIA4 SSB HMGB1 PSMC4 FASN PSMA7 MYH9 RPL19 PSMD1 LETM1 ACADVL KRT14 RACK1 RPL4 ALDH9A1 RANBP1 H2BC21 ATP5PB KRT1 TNIP2 YWHAH AAAS KRT10 RPL13 CLTC TOMM40 HNRNPF DDX21 TUFM RPSA RPS6 RPL6 HSP90B1 RPS3A SMC4 PRPS2 CYP51A1 CAND1 IDE PCBP1 IPO9 RPL7 PAFAH1B2 RPL14 SEC23A CS ATP5PO HNRNPU PCNA UBA1 ACLY ANXA5 SARS1 CNDP2 MYO1C HNRNPM EIF3F SYNCRIP VCL CACNG6 HSPD1 PSMA3 MATR3 GLS ACTN4 AARS1 GMPS TFRC PGK1 MCM4 RUVBL2 RPL15 LMNB1 KDELR2 NONO FLNA ATP1B3 VIM FKBP4 NPM1 EIF3C STT3A HRNR NIBAN2 EIF2S3 GARS1 SET OLA1 EIF4G1 KPNB1 EPRS1 ATP1A1 HNRNPD KLK11 PCBP2 VASP FBL CD151 MARCKS PSMD12 HSPA5 PARP1 U2AF2 PPP1CB WDR1 MYBBP1A CTPS1 DYNC1H1 VDAC1 CSE1L ILF3 GAPDH XPO1 CANX HSPA1B DDX17 PLIN3 HNRNPA3 SERBP1 PSMB2 GSTP1 ASNS TUBA1C PGAM1 HNRNPK AP1B1 PRMT1 RPLP0 COPA NQO1 YARS1 CPNE1 KRT18 YBX1 LRRC59 TKT PLPPR4 DDX3X CORO1C IKBIP PLEC EEF1D IDH1 LDHB PRPF8 ACOT7 RTN4 ARCN1 DDX1 RDX AIMP2 TUBA1A NUCLEOLIN GART SFN PRKCSH RPS8 EIF3B YWHAZ KRT8 CCT2 G6PD SNRPA XRCC5 TARDBP HSP90AB1 ETF1 PAICS BCAP31 PRDX1 EEF2 GTF2I ANXA1 AMER2 HSP90AA1 YWHAQ PRSS1 RPL3 ENO1 DDB1 GSTO1 RPL10A ERO1A FLNB PSMA1 RAB1A UQCRC2 RPS27A STON2 PHGDH RPN2 ATP5F1A CCT8 PRDX4 SNRNP70 PSMD2 NARS1 ACTN1 VDAC3 SLC25A6 RPL5 PRPF19 SFPQ DDX39B DYNC1I2 HNRNPA1 YWHAG PGM1 RPL8 CACYBP PSMA6 TPI1 YWHAB HNRNPC COPG1 H1-4 DLAT KRT9 RPS4X CCT4 LMNA LRPPRC PPP2CA CDC37 SAE1 PSMB7 NAP1L1 ATIC HSD17B10 TOR1AIP1 H2AC20 HSPA9 RYR3 RPS2 RAB11A TALDO1 AP1M2 PDIA6 VDAC2 PABPC1 ACAT2 PSMA4 TXNDC5 EIF4A3 ANXA2 TCP1 HSPA8 AHSG RPL18 BLVRA PPP1CA ACTR3C DDX18 NUDC PKM AHCY AHNAK EEF1G PRSS3 LDHA RBBP7 RBMX MCM3 PHB2 TSN MDH1 EZR TUBB4B PSMC5 CAPNS1 ILF2 PFKP KRT2 CYB5R3 VPS35 RPS3 EIF3I GFAP VCP PSMD14 SNRPB PPA1 MSN RAN KIF5B SUPT16H ACTB
